Paper: PMC9464883
Source: Rummagene, which extracts columns of genes from supplementary tables. Genes are given as human symbols even where the study used another organism, and not in the table's order.

Column: mmc2.xlsx-normalised_data_map-T_Gene_names
Caption: least one life stage (Figure 3A, Student’s t-test, FDR = 0.05, s0 = 0.5; **Table S1**)  Table S1. Activity-based protein profiling across the Plasmodium falciparum asexual lifecycle data, related to Figure 3
Genes (86): ACHE, ADD1, ADD2, AHCY, ALAD, ALDH1A1, ALDOA, ANK1, APEH, ARG1, AZGP1, BLVRB, CA1, CA2, CAPN1, CAT, CD47, CD59, CDSN, CSTA, CTSD, DCD, DCXR, DMTN, DSC1, DSG1, DSP, ENO1, EPB41, EPB42, FASN, FLOT2, GAPDH, GCC2, GDF2, GSR, H4C1, HBB, HBD, JUP, KIAA1549, LDHB, LYPLA1, LYPLA2, LYZ, MPP1, NCEH1, PAFAH1B3, PAICS, PGK1, PLSCR4, PNPLA6, PRDX1, PRDX2, PRDX6, PREP, PSMB7, RAB7A, RALGAPA1, RAN, RBM26, RPS2, RPS5, S100A4, S100A6, S100A7, S100A9, SCG3, SELENBP1, SERPINA1, SERPINB12, SLC2A1, SLC4A1, SNCA, SPTA1, SPTB, STOM, TGM3, TMOD1, TPI1, TPM1, TXN, TXNRD1, VCL, VCP, ZNF648
